Paper: PMC11926702
Gene lists read by software from the paper's tables and supplementary files (Rummagene). Names were converted to human gene symbols, whatever the organism studied; row order is not kept.

Column: main.nxml-Table_1-Gene
Genes (7): GATA1, GATA2, IL1B, IL3, IL4, IL6, LMO2
